Paper: PMC4387098
Gene lists read by software from the paper's tables and supplementary files (Rummagene). Names were converted to human gene symbols, whatever the organism studied; row order is not kept.

Column: v1.xml-Table_2-Encoded_Region
Genes (5): MT-ND2, MT-ND6, MT-ATP6, MT-ND4, MT-CO1
